Gene lists read by software from the paper's tables and supplementary files (Rummagene). Names were converted to human gene symbols, whatever the organism studied; row order is not kept.

Genes (1143): POLD2, NOTCH1, RBM33, NELFCD, FLII, NSRP1, CCDC66, CHD6, SDAD1, WDR43, CEP350, KMT2E, BAZ2B, PPM1B, TPX2, AK3, IQGAP1, MAP1B, HAPSTR1, TRIM44, CELF2, TTC19, DDX10, PNMA2, SLF2, ELP6, INTS11, MAFG, PCF11, NECTIN3, RB1CC1, TMEM123, STT3B, MIDN, BIRC6, WAC, SLC44A1, SUMF2, PCSK7, MRPL51, RPL7L1, CDK12, PPP2R5E, HDAC2, NRP2, PHKB, SPEN, RBM12, ERO1A, SFRP2, ARHGAP21, ADAR, MDH2, KLHL23, SCAF8, TIA1, MT-CO3, EPN1, ZEB2, MACROH2A1, MGAT4B, PSAP, HNRNPL, P4HB, ITCH, GPBP1L1, ATXN2, KRIT1, ROBO1, NRDE2, TCF7L2, MPRIP, DHX30, RNF220, PRSS23, PPP2CB, FARP1, PTK2, MRPL37, HSPH1, PPFIA1, IP6K1, NAV2, KANSL1, VPS13C, SLC25A36, AKAP12, ASPSCR1, SEC31A, KIF22, FIGN, TNIK, ZMYM2, NUFIP2, ANKRD17, SESTD1, PHF20, SOX2, NSD2, PTBP1, PPP6R3, SLC2A1, CTBP2, CENPE, ARMCX3, AGAP1, DCBLD2, METTL16, SNRNP70, ZKSCAN1, NPEPPS, CAND1, TUT4, CDC5L, PPP2R5C, PRPF6, MED1, ATP5PB, VEZF1, TASOR, RB1, CDK1, LIMK1, CDH6, RBBP4, MED13, CDH2, NAA16, SDF2, PET100, INTS6, RO60, ANKRD13D, DCP2, GDF11, ANAPC1, NR2F1, XPR1, EIF2B4, NIN, TRMT11, PLEKHB2, ATXN10, MPHOSPH8, MLLT3, UBR4, PWWP2A, RNGTT, SUPT5H, TANC2, GOLGA4, MDM2, GPM6A, PRPF38B, PHIP, MRC2, LPL, NEMF, PRXL2A, PUM3, URI1, MCM6, MT-ATP8, LCOR, TOX3, RNF216, EPC1, UBAP2, ATP6V1A, MAP2, CEP164, ZNF532, USP7, RIF1, BTBD7, PDPK1, SYT11, DHDDS, LTN1, CDK5RAP2, DHFR, ARID4B, ZNF714, CDK5RAP3, CDK13, ADK, UPF2, LRRC58, DCTN5, PTBP2, IGF2R, NCOA1, KLF3, DHX29, KIF2C, MT-ND4L, EIF3B, MTREX, CNOT7, TRIP12, C5orf24, EXOC7, TGOLN2, RAI14, USP22, DAP3, IDH1, SHMT2, ITM2C, EPB41L2, UBE3C, RSRC2, PCM1, BUB3, FADS1, DDX24, EXOC4, IPO7, POU2F1, C1orf54, SWAP70, ZC3H13, MPHOSPH10, AGO1, USP47, CSTF3, KIF5C, BMPR2, UBXN4, MT-CO2, CCNB1, UBR2, DYNC1LI2, TRIM8, AHDC1, GNAI3, CERT1, BRWD1, LRCH3, GULP1, TTL, MEX3A, ZNF521, TMEM33, SMARCA4, SRFBP1, NUP35, CEP95, SETD2, PCYOX1, H2AX, ETV1, ZNF462, ADD1, RSL1D1, TCEA1, UGP2, CTSC, CCDC12, PLEKHA8, GCN1, EWSR1, ATP6V0A1, GPATCH2L, SBF2, MT-ATP6, WDR73, HMGXB4, XPOT, SESN3, HACD3, ZNF608, CHD8, RC3H2, SRP19, GTF2H2, THUMPD1, NCAPD3, GOLGA2, RECQL, SARAF, ZNF451, TBL1X, NTMT1, PIAS1, KPNA2, MKLN1, CLU, THY1, PRRC2B, DTX4, HADHA, ACTN4, IGF2BP2, KLC1, UBR5, DRG1, SREK1, EIF4B, ZFR, ELP5, MYO9B, DBF4, DEGS1, RNF169, TSFM, HNRNPC, TRIM28, QPRT, RABGAP1, DYNC1I2, LONP2, ZNF148, SMC4, SEC23A, MID1, SUZ12, NBEA, GOLGA3, TMEM18, CNPY1, GDI2, RIPOR2, DCAF7, INPPL1, PAXBP1, GFM1, RSBN1L, VEZT, SMC3, HMGXB3, KIAA0319L, SPTLC1, ATP2A2, PUM2, NUDT1, AFF4, FASN, SLC4A7, AFDN, NCK1, POU3F4, MECP2, NOL11, FNTA, PDHB, DDX17, CCDC43, ACER3, MRPL19, CLSTN1, CNOT1, MTF2, SLC9D1, STK4, POLD3, CYP20A1, MPDZ, ANP32A, YIPF4, VPS53, GTF2H1, UBE2G2, MAP4K3, RAD1, POLR2A, MAGI1, INTS1, JAM3, CCNT1, SREBF2, EEF2, GCC2, FMNL2, EIF5B, SF3A3, PIGT, IGFBP2, GOLGB1, PTCD3, SEL1L, TMEM87A, RBMX, NASP, CDC42BPA, ZNF281, METTL2B, MRPL45, NCKAP1, DYRK1A, CCAR1, MT-ND1, RAD23B, STT3A, FAM13B, RAB13, DNAJC7, EMSY, FOXN3, ARID1A, XPO1, BLTP1, PARD3, ADGRL2, MCMBP, ATAD2, PGPEP1, TGS1, TMEM41B, ERBIN, MSI2, RPRD2, DOCK1, NIF3L1, PPP1R2, POLR1F, UPF3A, HCFC1, COIL, C9orf78, ANKFY1, CDCA5, PAWR, QKI, LIAS, DNAJB14, KDM5A, CCDC88A, LYRM2, DBI, CCND2, DDX52, SLC16A1, CPSF7, SMARCA1, CSNK2A1, MT-ND6, MSH6, SLC36A4, ANKLE2, ZC3H14, PHF14, SLC20A1, BCAT1, EIF4A3, CSNK1E, CFAP68, WSB1, FZD3, REV3L, LYPLA1, JMJD1C, GINS4, EIF2AK1, MAGEF1, EIF4H, MED13L, TMEM259, CKAP5, SRSF4, DLGAP5, WASHC4, PDIA6, C9orf85, PCDH9, PRPF8, ORC4, SPRY1, HELLS, ZCCHC8, DYNC2I1, LRRFIP1, DYNC1H1, TRIO, IST1, NOP53, HM13, AQR, FNIP1, HNRNPH1, PHLDA1, GON4L, WEE1, SDF4, HMGCS1, HSBP1, NSD3, VCAN, DMTF1, RBM6, PRKRIP1, CSNK1D, SKIC3, SASS6, PPP1R35, ATP5ME, NUP58, TARS1, LAMTOR3, PDPN, MYH10, WDR6, MRFAP1, ITFG1, ECI1, PTBP3, GLRX5, ATF6B, TFAP2B, ARFGAP2, RAB6A, NVL, ZNF207, TLE1, TTYH1, SMARCC1, HAT1, LUC7L3, FAM204A, MCM7, EPN2, RBM28, HMBOX1, PTPRD, NUP107, MAPK1IP1L, TXNDC12, NGDN, MYCBP2, CEP295, DICER1, HBS1L, APPBP2, MEST, RSPRY1, SCRN1, ISYNA1, SLAIN2, COX4I1, RNMT, TSPAN14, CCDC34, DARS1, STOX2, LRP6, AKAP13, RBM4, SRSF8, TBL1XR1, UTRN, ABL2, SPATS2L, PGAP1, RBM25, ALDH7A1, KDM2A, ERGIC1, CDK11B, CREBZF, MCFD2, TSPAN31, STK25, SRGAP2, ENAH, ZBTB35, PPP2R1A, SLC3A2, SF3B1, REV1, ARID2, TNRC18, CHMP1A, SCD, TERF1, ZBTB7A, LIFR, PPP1R10, MTERF4, MKI67, AGO3, PRKD3, PNMA1, GCSH, ATE1, DAAM1, COMMD2, ZNF664, XRCC6, EIF1AX, LARP4, TRIB2, OCIAD1, DDX21, NIPBL, REST, TARDBP, CNTLN, LIMCH1, RLF, KIF4A, SH3BP4, SEC61A1, POLR2B, SMC2, ARRDC3, ABCF1, EHMT2, TMEM245, UBR1, TTC17, GDI1, ZNF292, LRPPRC, KMT2C, EXTL2, PHACTR4, CARHSP1, ZFP36L2, MAPKAPK5, MEIS3, GPS1, USP11, CCDC80, ACSL3, SLC6A8, MAPK1, GTF3C3, SMARCC2, EIF2AK2, ALG8, EPB41, EPS15, ZC3H18, POU3F1, CUX1, TUFM, ZBTB20, OSBPL8, CHD7, TP53BP1, BLCAP, CLPTM1, SIPA1L2, CLSPN, DYNC2H1, PCNX4, PPIP5K2, BRCA1, CDC16, RHOB, ATP6V1H, TAF7, DPYSL5, VPS4B, SGCB, ARMCX1, RABGGTB, PBX3, GPATCH4, BCLAF1, UBE2J1, HIBCH, CNOT9, AGRN, CST3, ADGRL3, RHBDD2, B4GALNT4, RBM5, NUP214, DNTTIP2, BARD1, KIF11, CCDC82, CFDP1, SAFB, PRPF38A, TMPO, TMEM106C, SSR1, AKAP9, OGA, DGCR8, CACUL1, C8orf33, ATP1B3, FRYL, ANK2, KAT6B, RASAL2, SF1, RBM23, ERICH1, MAP4, PRDM2, TSLIG3B, CORO1C, VEGFB, PCNP, POLR2D, EPM2AIP1, ACADM, ASAP2, ZNHIT6, ARL4A, NOC2L, MPZL1, ATM, RAF1, PPP4R1, KIF21A, SLC12A2, ASH1L, SORT1, DDIT3, WDR82, ACTR2, CRISPLD1, CCNL2, DPPA4, ARL6IP1, GANAB, CUL5, SCAF4, REPIN1, PTTG1IP, DCTN4, PBRM1, DHX36, MTRF1L, RPAP2, PREX1, RBM4B, STARD7, CSE1L, CCNA2, DDX55, CENPK, SNRPC, POM121, EIF4G3, ANKRD11, MACF1, CDK4, PTPRF, ASH2L, WDFY2, MAP4K5, CHERP, ADGRV1, RNF115, GPATCH2, SETX, APP, MCM4, EIF2AK4, IGF1R, IPO5, MAP3K11, MDM4, DNAJC1, SLC5A3, SMAD2, SPRED1, EN2, UBA6, EMC8, TRIM2, PIK3C2A, PAICS, RSF1, SDHC, IP6K2, STAT3, KIF1B, ASPH, SMIM10L1, GTSE1, DPF2, N4BP2, SELENOF, WWC2, ZNF644, ADNP, AP2A2, NCOR2, RRP7A, CDC42BPB, FAM53C, TRIM24, IMP4, CHD2, M6PR, B4GALT5, ATXN2L, ARHGEF40, YTHDF2, PDS5B, TLK2, ANKIB1, INO80E, TNPO1, YME1L1, OXA1L, ARFIP2, BACH1, DIAPH1, HSPA9, SEC23IP, KMT2A, NFATC2IP, TMEM131, MRPL54, SEMA3A, PJA2, FADS2, LBR, VPS45, TNRC6B, MSL1, RDH11, VANGL2, GTF2I, ATIC, EHMT1, PRRC2A, GRIPAP1, WARS1, YIPF5, CWF19L2, PAFAH1B2, NCALD, HNRNPLL, CLIC4, ZFHX3, DIP2B, ORAI2, SMG1, G3BP1, IWS1, KIAA0232, SSBP2, STMN3, YIPF6, ATRX, KIDINS220, G6PC3, SGO2, PXDN, LIMA1, COA1, FOXP1, ESF1, TFDP2, PRKDC, DDB1, UBE3A, BRD2, CXADR, SQLE, NCK2, EFNA5, TNKS, TRRAP, AKT1, RPRD1A, DLG5, MICU1, HELZ, RBM39, CHMP2B, NUS1, GTF3C1, TAOK1, NUP160, NKTR, PRR11, PDCD11, ZMYND8, RTN3, JARID2, MAP4K4, RALGAPA1, LAPTM4B, PELP1, GPC4, PHLDB1, COL2A1, FABP7, ESCO1, CEP57, TMCO1, CDYL, FAT1, ATP6V1D, ZNF638, NXN, RAI1, POGZ, ELAVL2, XPO5, IQGAP2, MTRFR, IRX2, H1-2, ZBED5, UHRF1, HERC2, PSMD3, HLTF, IREB2, ZSWIM8, TCOF1, TRMT10C, USP48, GSTO1, SLC30A9, ITGB3BP, IARS1, KHSRP, IGDCC3, ODF2L, AFG3L2, ARHGAP12, RAD21, CBL, SMAD5, KRR1, CTPS1, DDX6, SAAL1, ERC1, CHMP4A, MED28, PFKL, IDS, SETD5, SLF1, PSME4, SRSF3, RGMB, NOTCH3, GPATCH8, XIAP, SLC35A4, FBXO11, PRKCSH, RPN2, USP8, TRA2A, CANX, WNK1, RCC2, BRD4, MLX, RND3, AP3D1, WNT5A, PRMT2, KTN1, PGM2L1, STAG2, OS9, ADAM17, FLNA, HMMR, HSP90AA1, DNMT1, PTPN1, AGPAT1, NCOA6, WDFY3, BSG, YAP1, ITPRID2, PES1, C2orf68, TMEM138, RNPS1, EIF4A1, EFTUD2, RAB31, CHEK1, KCTD20, ZFYVE16, PLTP, CHD9, SFRP1, HGS, APIP, CD59, PIP5K1A, RBM26, CELF1, NLN, UBXN2A, NDUFS1, CDC27, RFC1, COL6A1, SNAP47, SF3B3, MLLT10, MAP3K2, BLOC1S6, RAD51AP1, EFNB2, CWC27, RBBP5, MAT2B, IPO9, PPP4R3A, H2AZ2, SC5D, BPTF, APLP2, SFSWAP, PEA15, BCCIP, CASP8AP2, TTYH3, RRM2, KMT5B, PIK3R1, TP53, SNRNP200, YTHDC2, NF1, LMO4, GTPBP4, ILF2, GOSR2, ING5, SOX21, AP3B1, PTX3, SAMD4B, TACC1, SYNJ2BP, RUFY3, USP15, BOD1L1, SAFB2, TRIM33, CEBPZ, SCO1, GLS, UBXN7, ATF7IP, NAGK, SSBP3, GOSR1, SINHCAF, DPYSL2, FKBP10, OBI1, IGF2BP3, TRA2B, WDR70, FEN1, DNMT3A, PIBF1, TMX2, QSER1, TTC14, CPEB4, RPA1, TULP4, FNIP2, LCORL, PTPN13, CKS1B, PRP4K, TXNIP, PLEKHA5, ADD2, CD46, SRGAP2C, MBD4, ARHGEF12, SETBP1, SPRY4, EMC9, DUSP6, KPNA1, IRF2BP2, TOR1AIP2, GFPT1, AUTS2, CDK6, TGFBR1, SPPL3, LPP, TEAD1, MT-ND3, NCOR1, NFE2L1, GPM6B, CLIP1, TCF25, SLC25A13, PKN2, VIRMA, RRM1, MARK3, FAM133B, TAF1B, SFXN1, RANBP2, RERE, CLASP1, MIB1, DIS3, DIP2A, HAUS1, GPBP1, FGFR1, RPN1, USP34, APC, DST, SACS, SMCHD1, LRRC75A, LSG1, AGO2, BAZ1A, CHD1, EVL, HIP1, DLG1, NUP155, ANKRD12, ANKRD10, CCDC14, RAB3GAP2, NUP153, ARHGAP32, CBX3, TOPBP1, WNK3, PUM1, FNBP4
Column: 41467_2020_18582_MOESM5_ESM.xlsx-Co-culture_12h-gene
Caption: Our data demonstrate that **3**  Supplementary Data 3

Genes (791): TZMP1, QDPR, MAD2L1, PKM, ERG28, AKAP1, COX20, COPS4, DDT, RNH1, HNRNPA1, DDA1, RTF2, CD99, PRDX6, TFAM, PHB2, C1orf122, H4C3, METTL2A, XRCC5, SELENOW, MAZ, TRMT112, MRPL43, NDUFB5, RPL23A, MCRIP1, PEMT, NRGN, FKBP8, CAMLG, SQSTM1, NUDT14, CENPH, GNG4, NDUFV3, TIMM9, ATP5F1E, RPL4, JUND, CDC26, FAM89B, YRDC, EDF1, MRPL13, RPL29, MAD2L2, UBE2E1, GGCT, ANXA7, CCDC124, NBDY, ARPC5L, SNAPIN, SKP1, RPL38, WDR83OS, SMS, SNRPA1, DYNC1LI1, RPA2, ISCU, UROS, CNIH2, HES6, MRPL3, TMEM219, FAAP20, SLBP, NTHL1, CENPV, DECR1, PGLS, ERI3, ZNF428, SMIM30, MRPL1, UQCRH, BLOC1S2, FDFT1, TXN, CPNE1, XTBD1, RPL26, TOMM22, PFDN5, TMEM160, NUDCD2, BRI3, MGST3, PTTG1, HES4, PYCR1, SSNA1, DTYMK, IGFBP5, ZNHIT1, RPL6, MED10, JTB, PPM1G, HMGN1, RDX, EIF1AY, ZNRD2, KCNQ2, SCNM1, ATP5PF, LIMD2, RPL36, UBE2C, RSL24D1, B2M, PRELID1, FAM229B, RPS15A, CDKN3, ATP5PO, TXNL4A, TMEM9B, TRAPPC1, PPIA, NUCLEOLIN, YWHAQ, NDUFS5, C1D, DSTN, DCTN3, NEK6, GLUL, RHOC, MRPS18A, PPP1R7, CRABP1, DDX39A, TLE5, SDHD, GAPDH, LSM2, RPL26L1, UPP1, SEC11A, SOD1, ARF3, CDKN1C, ZNF580, VDAC1, CRIP2, NDUFB6, SMIM19, C22orf39, CKAP2, ALKBH7, SUMO1, LSM8, SURF2, PMVK, GIPC1, SSR2, RPS16, ANAPC15, DERL2, RHOBTB3, CCDC167, CASP3, MT-ND5, MRPL41, NPC2, GLO1, DPH3, RNF126, LSM1, BASP1, RNF5, NDUFB4, COA5, CENPX, GTF3C6, MMADHC, COX8A, MRPS34, EIF3G, STIP1, MT-ND2, SRI, TMSB15A, IFNGR2, AP2M1, ILF3, COMMD6, RNASEH2C, EEF1E1, COX7A2L, BTG3, TIMCC, GUK1, RPS2, POLR2J, NUCKS1, NIFK, RAC1, ANAPC11, ANTKMT, CISD2, UBE2M, URM1, MRPL47, PNO1, TIMM17B, AP1S2, FKBP1B, PDCD6, ZNHIT3, PGRMC1, BIRC5, POP4, SRP9, TUBA1A, HMGN3, FABP5, ATP5PD, TIMMDC1, CUTA, ATP6V0E1, MT-CO1, CAMK2N1, GAMT, RPL7A, C12orf75, NDUFA1, TCEA2, S100B, MYL12A, TMED4, RANBP1, ITPA, NDUFAF8, CHCHD3, NDUFA3, PITHD1, RRP36, NAA38, ARLN, UCP2, LSM5, COQ5, NT5DC2, RPL13A, DCTN6, LARS1, MCUR1, MRPS23, PRDX5, GPN3, TMSB4X, RAB8A, STMN1, NDUFC1, PTRHD1, SMIM7, SAP30, MRPS10, CTXN1, MARCKS, PNISR, DYNLRB1, CHCHD5, GSTA4, NDUFAF4, MGST1, RAD23A, SSBP4, HOMER3, FKBP3, PTN, UCHL1, SPAG16, TMEM230, DGUOK, SUB1, SLC25A5, ITM2B, SRM, FKBP1A, MRPL28, FNBP1L, RAN, EIF3J, NEFL, ETV4, POMP, ANXA5, RPAIN, PAK1IP1, MICOS13, DERA, PGAM1, CAP1, SELENOH, SNRNP40, ORMDL1, UQCR11, TKT, ARL6IP4, BBLN, TCEAL4, MIS18A, PIGP, PSMG1, UBE2J2, CLTB, NDUFA5, MYL6B, YBX1, TOMM40, MZT1, COX14, ACAT2, VBP1, AURKAIP1, UQCRQ, UBE2S, MRPL23, LSM7, COPS9, TUBB, JAGN1, MACROH2A2, PRDX3, DNAJB6, FUNDC2, LSM10, ACP1, PRDX2, ID3, ARHGDIA, RND2, IDI1, COX6A1, SMIM26, HNRNPH3, UBE2R2, MSRB2, NDUFB2, SS18L2, BRK1, VAMP2, THRAP3, NOL7, TMED9, NDUFB10, FEZ1, RAC3, HSPB1, CCND1, AP2S1, GYPC, UBE2T, CD151, DNAJC9, NDUFA2, HLA-C, LSM4, ATP5MJ, KNSTRN, TP53I3, TALDO1, BUD23, HTATSF1, MTIF3, TXN2, CIAO2B, ADH5, SDCBP, NEFM, MRPL11, AP1S1, HINT1, SNRPB, PSMA2, GRHPR, SELENOT, ZBED11, RPS4Y1, SCP2, CDK2AP1, MRPL9, RPL14, RNF187, CDK2AP2, CYSTM1, CCT3, CD63, EID1, S100A16, PDHA1, KRT10, SRSF9, MAP2K2, RBM3, STRAP, MZT2B, ATP5MK, UBE2L6, TUSC2, DUT, BEX3, RPS19BP1, HMGN2, GAP43, PCLAF, TPI1, PAXX, PARK7, TRIR, TMEM50A, SNRNP25, HINT2, PEG10, TMEM11, PEBP1, BUD31, TUBA1B, FSCN1, SLC25A6, RAB4A, MDFI, BZW1, ISCA1, NDUFA10, RCN2, GNG5, SIVA1, HEBP2, COX5B, HRAS, DMAC1, TAGLN, GTF2H5, DAD1, MRPL33, EMD, PSMD13, TMEM14C, CD320, MRPL17, TIMM8B, VCF2, STAU1, H1-10, ATRAID, EBNA1BP2, ATP5MF, OSTC, RNF181, PTMS, TMEM126A, FRZB, SNRNP27, NME1, ARPC4, ELOB, FLYWCH2, UQCR10, STOML2, TXNDC17, NDUFS6, PAFAH1B3, HDDC2, ERP29, COA3, ANP32E, CISD1, CCNB2, DYNLT1, PSMA1, ZSWIM7, MZT2A, COX7B, ENDOG, MT-ND4, MAP1LC3B, UFC1, CXXC5, POP5, PDLIM2, CMC2, RUVBL1, SUPT4H1, RALY, SLX9, PLEKHJ1, PON2, TMA7, SSBP1, NDUFB1, MRPL36, MYL12B, CIRBP, CHCHD10, SRP14, NEDD8, CALR, CALM3, RPS26, HMGB3, NACA, TGFB1I1, GTF3A, ADI1, COA6, UQCC3, POLR2G, HAX1, PDCL3, PPP1CB, TCEAL3, MEAF6, BEX4, MRPS18B, DGCR6L, CSTB, ARL3, NLRP1, CFAP20, PGD, HIGD1A, NT5C3B, NOP10, EXOSC8, TPRKB, ANP32B, EIF5A, PAK2, FAM32A, BCAS2, NME4, STMP1, MRPL21, POLR2E, EMC4, TMEM70, CLNS1A, NUSAP1, NDUFAF3, LTAP1, BAD, ATPAF1, TCEAL7, COX7A2, PDZD11, ECI2, SAT2, CNN3, EI24, NUDT5, GTF2A2, MRPS2, ATP6V1F, RAB34, COPS3, SVBP, ARPC5, IFITM3, CHCHD1, KGD4, METRN, NDUFB3, NDUFC2, TPM4, METTL23, RARRES2, MRPS6, ANAPC16, CHLSN, PPA1, TFPI2, RPL18, COX6C, PCSK1N, RPL41, PRKRA, PCBD1, MSI1, C19orf53, BANF1, ODC1, RAB5IF, NUDC, PARP1, SMARCB1, UQCRFS1, NUBP2, MLF2, RNF114, CAMTA1, MRPS15, CENPW, MRPS33, GINS2, HMGA1, COL4A2, LAMTOR1, ALYREF, FAM177A1, AKIRIN1, LSM3, CARS1, MPST, DTD1, ATP5F1D, NREP, RPA3, ATP5IF1, DNAJC8, SF3B5, TOMM7, PIN1, POLR2L, PHPT1, NDUFA13, COPZ1, DEK, MRPL44, SH3BGRL, TADA3, ARPC3, COX17, H1-3, METTL5, ECH1, PRR13, MYDGF, BAALC, FXYD6, SKA2, PFDN4, RBM8A, LAMTOR4, TBCA, FDX1, ARL2, CRABP2, MRPL20, CCNI, MIEN1, EIF1B, SUMO3, MDK, DCXR, ERH, GMNN, KDELR1, CHMP5, TMEM126B, MT-CYB, LDHB, KIAA1143, PMF1, PEF1, APH1A, SVIP, BNIP3, OLA1, RNF7, TYMS, MRPL55, PTGES3, TUBB2B, EEF1D, CCDC90B, AAMDC, LZIC, HIGD2A, PSME3IP1, MRPS7, ENO1, SAE1, MRTO4, WDR54, MRPL57, SNRPN, ITGAE, TRAPPC4, SMIM15, CCNB1IP1, SH3BGRL3, RPSA, CKB, UBE2V2, YWHAH, C11orf58, RBX1, NDN, SNX3, COPS8, NDUFA11, SFT2D1, ARL2BP, EIF4EBP1, SET, MRPS5, PPDPF, NFU1, CMAS, TNFRSF12A, VGF, MARCKSL1, MRPL22, SOX12, PSMD8, TMSB10, RAMAC, NICOL1, MLLT11, RPS29, TMEM59, PYURF, SSU72, CALB1, LAGE3, PPP1CA, UXT, COA4, TMEM14B, TUBB2A, ARL16, PTS, MICOS10, MRPL42, FGFBP3, FIS1, CSNK2B, EBPL, COXFA4, GINM1, TAF9, C1QBP, MPV17, TSNAX, METTL26, JPT1, MAF1, DEAF1, YWHAE, CETN2, S100A13, SAR1B, CD81, FTL, SCG2, PGK1, NAP1L4, ST13, MTCH1, SPAG7, CAPZB, TSPYL1, BCHE, TIMM10, ENSA, ECHS1, BOD1, ACTG1, NQO1, SLIRP, GNG11, NHP2, DENND10, CENPU, CFL1, KXD1, LHFPL6, COTL1, NDUFB8, GADD45GIP1, DPM2, NAA10, SECISBP2, BEX1, PPIL1, LAMTOR5, RPS28, CCT7, RPL21, TAGLN3, LYPD1, TOMM5, ARPC1A, TRAPPC3
Column: 41467_2020_18582_MOESM5_ESM.xlsx-Co-culture_12h-gene_1
Caption: Our data demonstrate that **3**  Supplementary Data 3

Genes (591): CYCS, RPL19, RPS4X, ACVR1, RPL37A, BLVRB, RPL36A, SAP18, RPS27A, EIF4E, RPS21, SMC1A, CBR1, DLK1, CNBP, DERL1, YPEL5, CELF4, TXNL1, RBFOX2, MBNL1, ARHGAP31, FOXG1, TRPS1, RNF11, HSP90B1, SCAND1, GJA1, MAGOHB, MTDH, LAYN, H2AC20, REX1BD, PABIR1, EGR1, ARL8A, RPS20, BRD1, HNRNPAB, RPL9, COLEC12, HOXC10, EIF4G2, TM9SF3, TIMP2, TUBA4A, RPL11, RPS27L, TLN1, RPLP2, GCLM, RAP2C, FCF1, FMR1, HNRNPD, SAP30L, UBA52, SMC6, DYNLL1, OCIAD2, ATP5MC1, EEF1B2, RPL27A, CEBPB, TMEM150A, TNFAIP8, NACA2, FN1, S100A1, COPS5, JUN, SPARC, RORA, VAPA, RAB14, CRISPLD2, GATAD2B, TPM3, TMEM208, ALCAM, RPL35, ZCRB1, EIF5, DNAJC19, RAP1A, PPP1R14B, MYL6, ZFAND5, NDFIP1, MAX, PFDN2, MORC4, MED29, ASAP1, MT1F, ELF2, UBE2L3, POLR1D, IFITM2, DYNLL2, OGT, WASL, ZNF90, RPL12, MBD2, GMPS, PSMB5, ZNF706, YAF2, HSP90AB1, BACC1, BTG1, NAXE, PMP22, COL4A1, RBBP7, PSMD7, DPM1, SPTBN1, RTRAF, IFT74, ARF4, S100A11, ACTG2, EIF3M, AGPAT3, VCF1, TBCC, IMMP1L, SEC11C, COL3A1, LIX1L, PMEPA1, NSD1, HSD17B10, RENBP, SERP1, ANKH, UBB, RPS9, COL5A1, UQCRHL, ILKAP, PAFAH1B1, MT1E, SEM1, PSMB3, ATP5MC2, ARHGAP5, EIF4E2, SMTN, LMNTD1, HMGA2, RPS5, ACTA2, ANXA1, KCMF1, KIF5B, LRP1, TWIST1, OAF, THRA, H2AZ1, PSME2, ELOC, CASK, FTH1, S100A10, ZRANB2, EIF1, SRSF6, HOXC6, RPL15, MAN1A2, FAM78B, PSMD6, EIF3K, WWTR1, YIF1B, RPL7, NDUFB9, CYC1, FKBP11, RPL10L, SHOX2, PSMC5, CSNK2A3, HTRA2, KLHDC2, NEDD4, FNDC3B, EFEMP2, BDNF, DKK2, RPS8, SNX2, S100A6, CKAP4, CD9, LMNA, TENT2, LMAN1, RPL39L, AHNAK, PHF10, GSTP1, DNAJC15, BMP1, PFDN6, ACTR10, UBE2A, PURA, EMP3, SELENOM, NPM1, CAV1, FBN1, RPL23, EMG1, ATP5MG, PSMD11, MORF4L2, SMDT1, CENPB, SDHB, HSPA5, EEF1A1, WDR74, RUNX1, BLOC1S1, PRDX4, ENY2, TM2D3, DNAJA2, SLC25A4, CLTA, METTL9, FAM162A, COPZ2, PPID, H3-5, CHIC2, RPL13, CHCHD7, GSPT1, SEC61B, CDH11, MAML3, CMC1, FERMT2, TPM2, SEMA7A, EIF3H, SMAP1, SH3GLB1, COL1A1, SAR1A, RPL18A, CDC42, STRN3, PSMD12, RPS6, CHIC1, SLC25A3, PSMC4, UBC, GNAS, FAM120A, DDX41, CARNMT1, UBE2B, BCL7C, NR1D1, REXO2, ESD, ARPC2, EIF3F, TBPL2, RPL34, RPS27, VEGFA, NANS, TMEM39A, AIMP1, CLINT1, RALA, TSPAN3, EEA1, TCF4, NARS1, HNRNPA3, PDCD10, H2AC14, RBIS, KRTCAP2, RPL24, PAM, PFN1, DCLK1, EIF1AD, H2AJ, RPL22L1, NRN1, AKR1A1, RPL28, PPP1R11, PITPNA, FIBP, PCBP2, APRT, HSPE1, RAB21, RPS25, COL16A1, BHLHE40, NFIA, CDC34, MRPL52, COL5A2, UBE2D3, RPLP1, PABPC1, MT2A, IGFBP7, CHMP2A, PURB, TBCB, MRPL2, EVA1B, SLIT3, SNRPD1, CYTH2, RAB1A, RWDD1, GAS1, CITED2, DDRGK1, WLS, RPL30, MAT2A, ERGIC2, PSENEN, HNRNPF, TM9SF2, COX5A, LAMB1, NFKBIA, RASA1, TXNDC9, PSME1, SAT1, TMEM147, RPS7, RPS14, TCP1, RPL31, MBNL2, NENF, CREB3L1, MPC2, TIMP3, RNF10, RALBP1, TSHZ1, CCS, SNRPD2, TGFB1, RPS12, RSU1, PRKG2, ATP5F1C, SOX9, ROCK1, NME2, DIPK1A, TUBA1C, ATG3, XRN2, S100A4, NUTF2, ALG5, UCHL3, ACOT13, RPL35A, RACK1, SGK1, CSF1, EMP1, PDIA3, RPL8, H1-0, FAU, IFITM1, COPS6, EPC2, EIF3D, ETFB, RPS15, MYH9, CUL1, LAMTOR2, TAF10, PRKAR2B, SRPRA, ARF1, SKIC8, CALM1, HECTD1, UBXN1, RPS11, RPS6KB1, PDCD5, OLFML2B, CNIH4, PHB1, MCTS1, SRSF2, CPQ, RPL10, RPS13, SERF2, CTNNBIP1, UBTD1, UBAP2L, H2AC25, FBL, RPL37, PGRMC2, RBP1, RBPMS, RRBP1, TSHZ3, AIP, USE1, MYOF, ACTN1, SNRPE, NDUFA6, COL1A2, PPP1CC, UBE2E2, SNRPF, BET1, HOXC8, EMC6, UBE2Q1, CHPT1, NFIC, CAPG, LIMK2, INHBA, TMEM258, EPB41L3, MSN, CSNK2A2, LSM6, PSMD4, PCOLCE, ERLEC1, MANF, REEP5, PSMA3, PLEC, CCSER2, LGALS3, TPT1, CFAP36, BAX, NDUFS2, VPS36, SUMO2, NDUFAB1, EIF3E, SMIM29, TECR, RAP1B, RPS3, MMP14, IFT20, PTEN, PRDX1, H2AC16, FUBP1, H3-3B, PTMA, PSMD1, VPS29, LGALS1, NR2F2, PIN4, HDLBP, HOXC9, NTAN1, WDR26, NAV3, UQCC2, CTCF, ATP6V0B, NDUFS3, RPS23, SERPINF1, POLR2K, COPB2, CD248, PLA2G4A, RPL32, WAPL, RPL36AL, SH3KBP1, RAB2A, SEMA6D, SERBP1, PSMA5, ATXN7L3B, NHSL2, HSPA4, PCDH7, CSNK1A1, ZFAND3, POLR2F, ACBD3, NBEAL1, MT1M, NFIX, YBX3, COMMD3, RPS19, GNA11, APBB1IP, NDUFA12, ERRFI1, EIF3I, ATOX1, THAP7, ASF1A, NAP1L1, PRKCA, RPL27, UAP1L1, PPFIBP1, ATP5F1B, TMEM63B, RPLP0, SEC61G, GAS7, BGN, TSN, FGFR1OP2, TAX1BP1, PCBP1, VDAC2, CUEDC2, HOPX, ABHD17A, UBQLN2, RAB11A, HACD2, TPM1, CARD19, RPS24, COPB1, FYRD1, NMD3, NSFL1C, PLPP3, SEC62, WBP4, ETF1, UBE2K, LSM12, OAZ1, NGF, RBMS1, PAIP2, AHSA1, RPS3A, PRRX1, KIFAP3, ACTL6A, ATP5MC3, SRSF7, LBH, RPL22, TMEM256, SNRPD3, KLF13, DDX5, PSMB6, DNPEP, JUNB, PPP3CA
Column: 41467_2020_18582_MOESM5_ESM.xlsx-Co-culture_12h-gene_2
Caption: Our data demonstrate that **3**  Supplementary Data 3

Genes (718): ATG3, GATAD2B, MSN, ARF4, RPL9, RPL34, RALBP1, KIFAP3, RAB1A, FAU, GADD45A, NRN1, SRPK2, DDX3X, AHCYL1, SAT1, PTEN, UBE3A, PTPRA, ACAP2, ACBD6, IRF2, PCBP2, PSME1, USP15, RPL31, PPP4R2, ENPP2, SMIM29, ABHD17A, CCNL1, KDM7A, GMPS, CNIH4, ARF1, GSTM3, IMMT, HOXC10, RPL30, DNAJC2, PMP22, PRDX4, FIBP, NDUFS3, CLTA, RYK, BMP1, IRF2BPL, SCAND1, KMT2E, ZFHX4, SRRM2, COPB2, TPT1, CD9, TRPS1, UBA52, RANBP9, SRSF6, RC3H2, SERPINF1, PFN2, YY1, PAM, R3HDM1, LIMK2, NDUFA6, EGR1, SHOX2, SLC16A2, FAM162A, ERGIC2, CBX6, UQCC2, CELF2, LGALS1, SRPRA, RAB14, CREB3L1, CCAR1, DESI2, DAB2IP, CSNK1A1, GNL1, OLFML2B, TOP1, NFAT5, ACTL6A, RPL37A, SF3B1, MANF, TMEM158, PHF21A, SRSF7, PCOLCE, TM9SF2, LBH, TUT7, HIPK1, PRKCA, IFITM2, WDR74, SPRY1, MEF2A, RBFOX2, DDX5, PSMB6, RPS9, SNTB2, MBNL2, DNAJC19, CLTC, TNKS2, AHSA1, ESD, DNPEP, COL6A2, THAP7, EIF3D, MEIS2, DNAJA1, TM9SF3, HECTD1, STAG1, AIMP1, EFEMP2, SMDT1, ANKH, RPL18A, ZBTB35, C12orf57, H3-3B, KRTCAP2, ARFIP1, TWIST1, SEMA6D, NFIC, NSD1, CCDC88A, COL1A2, BLVRB, EEA1, LSM12, TUSC3, ATXN7L3, UBE2D3, TRPM7, PABPC1, RAB2A, MMP14, EEF1B2, JUN, STRN3, CAPG, ENY2, EBF1, RBMS1, RNF10, H2AZ1, WDR33, TLN1, PPID, YIF1B, UBE2Q2, CHMP2A, NRP1, TMEM208, WAC, RORA, VAPA, POLR2F, P4HA1, TLN2, COL5A2, JAK1, FUBP1, SELENOS, RPL36AL, CPQ, LMAN1, NOP58, S100A10, FKBP11, PDGFRA, ATP5MC3, CSNK2A2, HOXC8, VEGFA, IFT20, COPB1, MYH9, ZNF503, PSENEN, ATP5F1C, MARK3, LRP1, EIF3M, HNRNPA0, GNAS, NFIA, TUBA1C, FMR1, CASK, USP46, SLTM, ADIPOR1, COX5A, NR1D1, ZCRB1, TMEM258, TAX1BP1, HNRNPA3, PSMD11, SEC62, EPC2, TAF10, VDAC2, PDCD10, IFT74, ZFP36L1, SF3B2, MAGOH, IER5, DYNLL2, PSMB1, CD248, EIF3K, PURB, EIF3A, TTC14, RPL23, SCFD1, NENF, CARNMT1, HNRNPD, HSD17B10, CENPB, FUT8, ACTN1, GNA11, PSMA5, FOXG1, CRISPLD2, MBD2, ASAP1, ALG5, H2AC25, RPS3A, ZRANB2, KLHDC2, PPFIBP1, CD2AP, SMAP1, MT1F, YPEL5, MYOF, SMARCA2, GJC1, RBBP7, BDNF, PPP1R11, SELENOK, APBB1IP, RCE1, ETF1, EPB41L3, CLINT1, HSP90B1, MRPL52, ACTB, JUNB, UBE2E2, VAV3, EXT1, NDUFB9, SCAF11, HIF1A, ATP1A1, WASL, EIF5, CDH11, MAGOHB, TMEM150A, ITPR2, ATP6V0B, NTAN1, OST4, SELENOM, AHNAK, C15orf61, RPS6KB1, SNRPD1, RPS11, EVA1B, HTRA2, SPAG9, CCDC80, SEC61G, JKAMP, MORF4L1, ELOC, PSMD6, TUBA4A, HSPA5, CNBP, RPL22L1, AMD1, IGFBP7, TSHZ1, RPL15, STC1, EGR3, RAP1B, REEP5, EMP1, ZNF148, GALNT1, PLEC, CHIC2, SDC2, SMC6, EBF2, OGT, RABEP1, TBCC, ACTR10, PSMC5, RPL36A, ATP5MC2, MAN1A2, NDUFAB1, PPP3CA, WLS, ASNS, ATP5MC1, SPTBN1, ERP44, COPS5, CTNNB1, BACC1, NIPBL, EHD1, ACOT13, CREBBP, RPLP1, LRIG1, MT1M, RFC3, SGK1, SAR1A, S100A4, ASPN, DDOST, ZMIZ1, LAYN, FBN1, HSP90AB1, CACYBP, EPRS1, MPC2, RAB21, RPL32, RASA1, RPL10L, SAP30L, CKS2, SEC11C, SEM1, TPR, HNRNPF, CALM2, RPL24, HACD2, RPS27L, PNN, RPL28, COL3A1, CAV1, HDLBP, UBN1, NEDD4, TPM2, TIMP2, RPS23, CHD4, SNRPD3, EIF3H, NDUFS2, RHOA, ANXA1, FZD2, RAB10, RPL35, HNRNPAB, FBXL15, CUL3, DNAJA2, TXNL1, PGP, SREK1, OLFM1, COL8A1, MEX3C, BCL7C, H1-4, CREBRF, TM2D3, VLDLR, RNF13, AKR1A1, RPS19, UBXN1, MORC4, UCHL3, PSMB5, H2AC20, RALA, PABIR1, GSPT1, EIF3I, MORF4L2, HOXC9, UBB, PRRC2A, DDX41, CDC40, BTG1, FXR1, COL4A1, ASF1A, SMNDC1, TIMP3, PLA2G4A, UQCRHL, GJA1, USP34, INHBA, TNRC6B, LUZP1, RAP2C, PMEPA1, THOC2, NDUFV1, RACK1, SLIT3, TSN, PSMD12, ATXN7L3B, TPM1, DNAJC3, SASH1, MFAP1, CNPY2, GNAQ, SPARC, CKAP4, CSNK1G3, SP3, NR2F2, BAX, RPS21, SNRPE, TSPAN3, EIF4E, RAMP2, FGFR1OP2, CAPZA2, SERBP1, LAMTOR2, RPL19, PAFAH1B1, DDIT3, ILKAP, DUSP6, COLEC12, RER1, COPS6, SH3GLB1, AIP, REXO2, WAPL, USE1, MT2A, RARG, NAA15, PFDN6, PFDN2, PCBP1, PFN1, IMPACT, SNRPD2, NDEL1, RBP1, TMF1, LMNA, TGFB1, BRD10, PRRC2C, NSFL1C, ERGIC3, G3BP2, MED13, DDRGK1, BTG2, PIK3R1, ACBD3, NHSL2, PURA, ACTA2, THRA, TNFAIP8, CHPT1, COP1, FOS, TCF4, S100A6, IER5L, SERF2, WNK1, NR3C1, DERL1, CHCHD7, FRG1, TGFBR2, LAMB1, CUL1, DNAJC15, H3-3A, BGN, ZDHHC3, REX1BD, CTCF, ASH1L, SLC25A3, PPIB, BTBD7, DCUN1D1, SLC25A4, FNDC3B, BTAF1, CBR1, HOPX, ATP2B1, MBNL1, NPTN, RTRAF, PSME2, CCN1, PRRX1, ATP5F1B, CPLX2, MAP2K4, FYRD1, SUMO2, RPS12, GSN, RPL7, UBAP2L, PPP1R14B, MAT2A, NFIX, PCMTD1, ATP5MG, NBEAL1, ID2, SNRPF, EIF4G1, FILIP1L, MYCBP2, SMC1A, PITPNA, RPS5, ARPC2, PDIA3, RPS27, ITM2B, OTUD7B, COL1A1, UBE2K, UBC, HUWE1, SH3KBP1, YBX3, SETD5, RPS14, PBRM1, EEF1A1, FBLN1, CNOT4, OCIAD2, ARHGAP5, EIF4E2, SMAP2, GLS, RPLP0, ANKRD17, FERMT2, DDX42, NDUFA12, PTMA, VCF1, EML4, KLF13, DPM1, ROCK1, UBR5, NANS, RPS20, PPP1CC, GLYR1, SRSF5, YAF2, RBPMS, RAP1A, RBM39, PSMD7, PSMC4, IFITM1, LIX1L, METTL9, ZFAND5, S100A11, SNX9, MAX, TMX3, TMEM39A, BRD1, SNX2, UBN2, BLOC1S1, MYL6, NUTF2, EIF1, PSMB3, PICALM, H1-0, RPL35A, PLPP3, ETFB, EMG1, PIN4, EMP3, SART1, CUEDC2, TECR, DNAJC1, TSHZ3, ZNF90, ARFGEF1, PSMD4, H3-5, CCDC174, NBEA, PPP3R1, VMP1, RRBP1, CMC1, EGR2, MTDH, OAF, RPS4X, RHEB, UBE2Q1, HERPUD1, TAF15, PRKG2, GAS1, KCMF1, DAG1, NACA2, RPS24, ARID5B, HOXC6, CEBPB, CPEB4, CCS, PHF10, FTH1, FCF1, CHMP4B, UBE2L3, HSPA4, NFKB2, UBE2B, NFKBIL1, CITED2, RPL13, RPL8, HNRNPU, PAIP2, ERLEC1, DDX50, NFKBIA, LAMA2, RBM5, WDR26, KLF7, TRAPPC10, NMD3, FN1, ELF2, NARS1, SKIC8, UBE2E3, H2AJ, FAM120A, PHB1, RPL37, RPL27, PSMA3, SLMAP, RSBN1, FST, RENBP, EIF1AD, UBE2Z, TMEM63B, NFIB
Column: 41467_2020_18582_MOESM5_ESM.xlsx-Co-culture_14d-gene
Caption: Our data demonstrate that **3**  Supplementary Data 3

Paper: PMC7511976 (part 4 of 5)
